Paper: PMC11312172
Source: Rummagene, which extracts columns of genes from supplementary tables. Genes are given as human symbols even where the study used another organism, and not in the table's order.

Column: cancers-16-02762.nxml-Table_2-Molecule
Genes (12): BMP4, CD40LG, EGF, FGF10, HGF, IGF1, IL1A, IL22, IL6, IL7, TNFSF11, WNT4
